Paper: PMC4936004
Gene lists read by software from the paper's tables and supplementary files (Rummagene). Names were converted to human gene symbols, whatever the organism studied; row order is not kept.

Column: 13058_2016_724_MOESM3_ESM.xlsx-Top_1000_DEG-Probeset_Id
Genes (972): RASGRP2, GPR171, ITK, CLEC14A, ABCB5, ADCY4, LIMD2, FMNL3, SELE, SOX7, DMRT2, PDE9A, ADM5, FAS, TLE4, IL12RB1, GPR183, F2R, CCL23, SH2D3C, AKR1C2, RGMA, MCF2L2, CLCA4, FABP7, RBP4, PLPP3, MMRN2, MAML2, FCRL2, CYP19A1, SAA2, GSN, TF, FAM124B, CD37, HSPB6, ACADL, CRHBP, LRRC8C, KCNIP2, KL, GSTM5, JPH4, ST8SIA1, TSPAN8, ZNF366, FABP4, USHBP1, DCANP1, ARL4A, HOXA2, TNFRSF17, RFTN1, JAM2, PCOLCE2, PKP1, PODN, WNT10A, IL3RA, IL11RA, ANKRD35, GEM, ITIH3, KLRG1, CLDN5, TNXB, CNRIP1, GPR12, IL1R2, TENM1, AOC3, F2RL2, IKZF1, CCR4, TFPI, PDE1B, FAM13C, DLK2, SYNE3, AMPD1, PLPPR4, SSTR1, OXER1, ADAM33, GZMA, SLCO2A1, SCML4, TNFAIP3, ANGPTL7, HIC1, PID1, STAC2, CRYBG3, SLFN11, ID4, TNFRSF8, GREM2, NUGGC, CRYAB, GFRA2, DNM3, THEMIS, LRRC2, PSTPIP1, C14orf180, TSPAN11, GGTA1, SPHKAP, KIAA1614, LAMA2, PXDC1, RBMS3, DIPK2B, RAB3C, CCDC152, FCN1, LAT, C1S, CDH23, WIF1, COL17A1, CCL13, IL2RG, MAB21L1, TSHZ2, PLCG2, SLC7A3, CYGB, CLEC1A, LAMP3, CD8A, PGM5, ZNF831, PDE1A, RASL12, TNFRSF13B, SLC35G2, CFLAR, MRAP2, RASSF9, CCL19, ROBO3, SLC7A10, EBF3, CAPN6, PLAC8, MATN2, RSPO3, EBF1, PYHIN1, DES, SLIT2, SLFN12L, ABCA9, DPYSL2, IGFN1, AKNA, TNNT3, WNT6, CD3G, CD1E, FGL2, CPED1, INTS6L, BTNL9, HYAL1, BMP6, SNAI3, PROS1, SNCA, LVRN, CNTNAP3, CLDN11, STAB2, ROBO4, C16orf54, CDHR1, ADH1A, BCL11B, CD247, ACAP1, CYP39A1, SPNS3, SASH3, SERPING1, CACHD1, HAAO, IRF8, APOD, GPR153, CDH5, STAT4, ECRG4, RIN3, CCL14, MCTP1, FBLN2, RGL1, SPIB, NSG1, GRM7, RUNDC3B, DTX1, CPNE5, ABCA8, CR2, NOD1, CFH, ABCA6, PTX3, SLC22A11, IFI16, BMX, TTYH2, CD34, HPSE2, KCNA3, IL34, TMEM200C, ELMO1, BBOX1, PDE7B, TLR8, CKMT2, KCNH8, TGFBR2, CTSW, LGI4, HTR2A, CORO2B, CAPN5, AQP1, CCDC8, BEND4, MRGPRF, TCEAL7, CD38, NNAT, RNF186, ABCD2, NRROS, PNMA3, CR1, TNMD, SPN, VIT, SYT15, PHKG1, NDN, PRKCB, GPX3, BTLA, SCARA5, PCSK5, SHANK3, JAK3, LRRN4CL, PPP2R2B, MYH11, CXCR5, SFRP1, ANXA2R, FAM89A, SLC17A7, KLF14, RCBTB2, RELN, ADAMTS9, CD48, PECAM1, IL12B, CD96, PTPRC, EPAS1, KIT, CYRIA, TMEM88, MFAP4, CCDC80, SGK1, CD79A, TIFAB, KLHL29, ABCA10, ITM2C, KLRB1, FXYD6, GRAP2, ADGRL3, TACR1, MAL, NRG2, CMKLR1, ARHGAP20, GIMAP1, ARHGAP15, PDE3B, PRF1, CNKSR2, GIMAP6, DHH, MRAS, RGS18, PIK3C2G, PRKCA, FOXO1, CHST2, ZNF521, PRCD, FAM110D, PCDH18, TRAF1, ARHGAP31, PDK4, TEK, CST7, S1PR4, RAB33A, SIRPA, SAMD3, CYYR1, PLA2G2A, CNGA1, SVEP1, PPP1R16B, EOMES, NRN1, EVC2, CAVIN1, XCR1, TAL1, TRABD2A, WIPF1, PGAP4, SLAMF7, FGF7, SAA1, TLR9, CD93, FOXC1, SOD3, WDR86, PAX5, CD1B, AOX1, PENK, PHYHIP, LRRC70, EDN1, PCK1, GZMM, PAMR1, CLEC9A, LHFPL6, DUSP2, SLC16A7, EGFR, HS3ST4, CD209, CLEC10A, ARAP3, FCRL3, GLI2, NR2F1, CD69, SLCO5A1, RUNX3, CASQ2, IGSF10, S100B, CELF2, GALNT12, IRX1, LOXL4, CIDEC, SLC8A3, ADH1C, HCLS1, TMEM100, LTBP2, MECOM, GNG11, CAVIN2, HLA-DPB1, CHRDL1, GYPE, BLK, MRC1, TNFAIP8, IL18R1, EPHB1, AQP7, CARD6, LCK, PLP1, ICAM4, GZMK, GIMAP8, SLA2, GDF10, PAPLN, HLF, CCL5, CPXM2, CLIC5, CD1C, CCDC82, FAM78A, CEP112, OSR1, CD2, RGS2, ARHGAP23, CD79B, MEDAG, INMT, CRTAM, MEI1, CD27, EGR1, RBMS1, ROPN1, ACSL5, MEIS2, LRFN5, LGALS2, TRAF3IP3, TSLP, GNG2, TRAT1, CHST7, PRDM8, ITIH5, ADTRP, SELL, ARHGAP9, GABRE, CSGALNACT1, TMEM255A, HIF3A, ITM2A, IRAG2, CD5, AOAH, SRL, RGL4, TRIM29, BACH2, IL33, IL18BP, LAX1, NLRP1, STARD8, KRT14, CD6, GPD1, ITPRIP, CCR7, TDRD10, SRSF12, FCRLA, KCTD12, PDCD1LG2, EMCN, PPP1R1A, MYO7B, SPRY1, WDFY4, KLF11, CIDEA, TRPM6, KCNA6, CNR2, IL6, SPNS2, LHX6, TOX2, COL4A3, DNASE1L3, COL6A6, PYGM, DBX2, CD28, DEPP1, ECSCR, GRIA4, AGMO, KLRK1, SIRPG, HOXA7, HCST, TMEM220, NCR3, MEF2C, JAML, SELP, CNR1, TINAGL1, ARHGAP24, NECAB1, P2RY8, CPVL, USP44, GAB3, ENPP2, ACKR1, FGR, CLDN19, SCN3B, KIF26A, KIF21B, GYPC, COL14A1, TMEM119, ZEB2, ACVRL1, F10, IGF1, GLI1, SOX17, NAALADL1, ABCB1, PLTP, IL18RAP, CXCL12, SHE, UBASH3A, FBLN5, EPB41L2, IL15RA, MAP1LC3C, NR5A2, POU2AF1, TREML2, CD3E, DPT, TNN, FNDC4, CCR5, TNS1, ADRB2, CD1D, KCNE1, SYN2, GPIHBP1, HLA-DOB, GFAP, CYTL1, NFIB, MID1, XPNPEP2, CCM2L, BMPER, TBC1D10C, MET, CADM3, C10orf90, PPM1F, GMFG, SLC6A14, CD7, SYNPO, RARRES1, CD19, THSD1, GZMB, CCDC178, ALDH1A2, FAM171A1, TCF7, GPR146, SLCO1A2, PTGER4, ALX4, PLAC9, GFI1, KCND1, NKAPL, LCN6, HEPN1, SYT11, PTGDS, FUT4, ACVR1C, PTGIS, NIPSNAP3B, FREM1, ALDH1A1, SRPX, MRGPRX3, AVPR2, PDE2A, CLCN4, SCN3A, ELN, ZCCHC18, CMA1, PIWIL4, POU2F2, A2M, LEPR, MME, PLA2G4A, ARRDC5, SOX8, PRDM16, SV2B, KCNA1, WNT1, RIPOR2, AKAP19, C6, SMAD9, SOX10, PDGFRA, PI16, IPCEF1, HYCC1, NMT2, ERG, PAK3, ST6GALNAC3, B3GAT1, ETS2, PLAGL1, C11orf21, ZFP36L2, BANK1, CXCR3, SCN4B, COLEC11, MT1M, GPRASP1, CPNE8, BHMT2, CX3CL1, SCN2B, PLCL2, LCN10, ETS1, SPRY2, SLC19A3, CAV1, AGAP2, TMC8, KIAA1755, CA3, EDNRB, CD226, HLA-DOA, MIA, NRIP2, CSF2RB, MEOX1, IL7R, TIE1, SLC22A3, LIX1L, HSD17B13, NGFR, CXCR6, ZFP36, FCER1A, MALL, RERGL, LIMS2, TCN2, MAP4K1, CDH17, INPP5D, CXCL2, ASB2, ITGA7, CASP10, CCL21, FAM20A, ADGRL4, PPARG, LEFTY2, SLC12A3, COL25A1, CHL1, GZMH, SNX20, PLPP1, TSPAN2, CD8B, GPRC5B, FAM107A, CPXM1, SCN11A, XCL2, RHOJ, LMOD1, YPEL4, EPHB6, PAK5, SAA4, ENPP6, AMOTL1, TXK, XCL1, ADIPOQ, RPS6KA3, CCDC69, FAM162B, CCDC141, ADGRD1, PRSS12, GIMAP7, RASIP1, RASSF2, PALM2AKAP2, FDCSP, COLGALT2, CD244, PTN, G0S2, PTGDR2, FLRT2, FGF2, GNAL, GAS7, TVP23A, RDH5, CD3D, ARHGEF15, CTSG, COL4A4, PTPRB, MYCT1, ARHGAP6, KLHL6, LY9, IGDCC4, TAGAP, AKR1C1, BMP2, LSP1, PCDHB15, TSPAN7, ALDH1L1, FGFBP2, EGR2, MS4A1, CXCL9, VEGFD, HOXA5, SLITRK2, ALKAL2, CAV2, FAM43A, SCN4A, SEL1L3, P2RX1, GPR55, TMEM273, HTR2B, CD52, PLIN4, PTGS2, TOX, RCAN1, ACSL4, LRRC32, RYR3, MPEG1, GLIPR2, TWIST2, DOK2, RFPL4B, FXYD1, FMO2, C1R, TMIGD2, DPF3, LIPG, DACT2, TAMALIN, CYP1B1, ITPRIPL1, PIK3CD, HSD17B11, CD40LG, HOXA6, GABRP, ICAM2, ZCCHC24, MEOX2, POU2AF3, THSD7B, FLI1, CFP, CD200, FOLR2, ANGPTL1, PLEKHG1, HSPB2, HSPA12B, LPL, GIMAP5, NKG7, SLC25A53, NLRP3, FCER2, ST6GALNAC1, SNCAIP, SAMD5, DMGDH, FLNC, LEP, GIPC2, RCSD1, THBS4, ARL4C, KCNS2, TCL1A, SYNM, P2RY14, CFI, LRRC4B, CDO1, ABI3BP, ZAP70, LRCH2, GATA6, PLA2G2D, FAM124A, HLA-E, MCTP2, VSIR, JAM3, SLC2A4, PRELP, PRG4, TBC1D2B, ART4, TMEM71, CCR2, C7, S1PR1, SPOCK2, HAPLN3, LTB, MT1X, PTPN7, ADD2, FAT4, ADAMTS3, PALMD, KLK1, LRIG3, SYNPO2, JCHAIN, DMD, RUNX1T1, PDCD1, SRGN, SLAMF6, TRARG1, NIBAN3, CCL17, PLCXD3, PTCH2, TMCC3, SIT1, TESC, MMP3, C10orf105, ADGRA2, COL15A1, MGAT3, CA4, BCL11A, LRRN3, BHLHE22, RASAL3, BOC, CLIC2, KCNJ16, FHL1, ST3GAL2, MOB3B, GIMAP4, TIGIT, MAFB, KRT5, IRF4, CD200R1, FCRL1, ANXA1, ADAMTS1, IL10RA, PEAR1, FAT2, CH25H, CAPN11, DOCK11, CD36, LRRTM2, STAC, KIF19, FCRL6, TPO, SCARF1, SPARCL1, ARHGEF4, TNFRSF1B, TBX21, CUBN, ARHGAP30, NAALAD2, TESPA1, C3, MAP7D3, EMILIN3, NRXN2, SCPEP1, KCNIP1, PLCXD2, FCRL5, HEPACAM, NPR1, CHST3, MFNG, NPR2, SOBP, SLAMF1, LDB2, ASTN1, ARHGAP25, HOXA3, HOXA4, OAF, PLIN1, CCDC3, FYN, MYOM1, ZNF80, S1PR2, MASP1, PTPRCAP, HSD11B1, LTBP4, CIITA, PTGFR, ATOH8, NCOA7, FAM180B, MMRN1, KLF6, CD300LG, GPR174, CILP, AKAP12, EDN3, ADH1B, MRAP, ANKRD53, SLC9A9, SHISA3, TMEM132C, PRKCQ, SH2D1A, ANK2, NDRG2, IL16, KLHL13, CD40, VWF, MYOC

Column: 13058_2016_724_MOESM3_ESM.xlsx-Top_1000_DEG-Gene_Symbol
Genes (969): PNMA3, IKZF1, TNS1, OAF, GABRE, SEL1L3, TESPA1, TDRD10, PDE1A, CCR5, ABCD2, TCEAL7, IPCEF1, CD19, SLC22A11, RGL1, CCL14, CPED1, ARHGAP31, GLIPR2, PIK3CD, COLGALT2, CA3, CD37, SNCAIP, SRL, FCRL5, GAB3, TMEM255A, KLHL29, TMCC3, ICAM2, ARHGAP24, GZMM, PLCL2, TSPAN7, MGAT3, FGR, MAP1LC3C, GPR12, EOMES, GIPC2, CRTAM, KCNIP1, PAK3, GPR183, SLCO2A1, VIT, PXDC1, LPL, GPR55, HEPACAM, G0S2, ITPRIP, SPRY1, IL34, PTX3, C7, EGFR, CRYAB, GPD1, NKG7, DIPK2B, NPR2, ADGRL4, PCK1, SELL, NRROS, HLA-DOB, MYOC, PDE7B, CTSG, SPNS2, ST6GALNAC1, FCER1A, SYNM, TCN2, HOXA4, ACSL5, GPR171, IGFN1, FGL2, PLCG2, IL3RA, DUSP2, TOX, BTLA, FGFBP2, CFLAR, MALL, KL, SAMD5, COL17A1, MRGPRF, FAM107A, ADM5, USHBP1, CA4, SLC25A53, PTCH2, MIA, STAC, CD28, MT1X, PLPP1, ARAP3, SHE, ADGRL3, CHL1, TRARG1, HOXA3, CD34, MAFB, MASP1, PALMD, TLR8, PIK3C2G, ARHGAP25, STAC2, LEFTY2, SLC22A3, GPR146, PLIN4, TAL1, ADTRP, MME, IL15RA, COL4A4, XCL2, ECSCR, WNT6, SAMD3, EGR2, TIFAB, SPOCK2, ZNF521, KCND1, CLEC10A, DNM3, AMPD1, ERG, AMOTL1, TMEM100, ABI3BP, TBC1D2B, LRRC2, TNFAIP8, BMX, RASL12, PTGDR2, ACVRL1, SOBP, HEPN1, INTS6L, PRKCQ, BLK, FAM43A, LAT, TEK, ENPP2, CIDEC, LTBP4, CD200, GLI1, LAMA2, EVC2, RSPO3, PECAM1, RCAN1, IL1R2, DMD, AOAH, TACR1, AGMO, KLF6, FAM171A1, DPT, PCOLCE2, LTBP2, MOB3B, SNAI3, SLC6A14, CPNE8, ALX4, IL6, RIPOR2, SOX10, GREM2, SLAMF6, SYNPO, SGK1, CCDC3, JAML, STAT4, SAA2, KLK1, THBS4, CD1E, KIT, EBF1, HYAL1, NRXN2, SLC9A9, ADRB2, CD3G, LRRN3, CPVL, CXCL12, SCN3B, GNAL, CD48, CCM2L, MEOX1, GIMAP6, CRHBP, MT1M, MEI1, CCDC69, ABCB5, SOD3, ADAMTS9, STAB2, CD6, PTPN7, TMEM220, FXYD6, CAVIN1, KCNJ16, NR2F1, GZMB, HLA-E, SLFN11, TCF7, PCDH18, B3GAT1, FCRL1, NPR1, ARHGEF4, PI16, CSGALNACT1, SCARA5, EDN1, C10orf105, CXCR5, PLEKHG1, COL25A1, PTPRCAP, RGL4, CYYR1, PLA2G2D, TIE1, CLDN11, CD300LG, IL18RAP, BBOX1, CHRDL1, OSR1, ABCA10, PLP1, BHLHE22, LY9, NNAT, RERGL, ALKAL2, CMKLR1, TSPAN11, CDO1, UBASH3A, TFPI, SCARF1, CPNE5, STARD8, ETS1, RFTN1, TRAF1, CUBN, IGSF10, LIPG, GIMAP5, FBLN2, P2RY8, PLIN1, XCL1, CCDC152, FGF7, RGMA, PPARG, LEPR, PTPRC, LRFN5, HIF3A, KLRG1, SH2D3C, SERPING1, GSTM5, TRPM6, LAX1, TMEM71, WDR86, CASP10, MYO7B, GRIA4, HSPA12B, FAM89A, CFH, ASTN1, HSD17B13, TNNT3, NRG2, BANK1, TNFAIP3, HOXA2, C1S, ECRG4, CNGA1, ATOH8, ARHGAP6, PGAP4, OXER1, SLITRK2, HOXA7, MECOM, FCN1, S1PR2, PDCD1, CNRIP1, HSPB6, JPH4, ANK2, PRELP, TRAF3IP3, COL14A1, TBX21, MRAP, DLK2, ART4, CYP39A1, CHST2, TMIGD2, NRIP2, IRX1, ARL4C, PEAR1, DMRT2, RYR3, SELE, PAK5, CAPN6, RASSF2, SRPX, CCR4, VEGFD, NRN1, TBC1D10C, TGFBR2, FAM78A, NUGGC, EPHB1, RUNDC3B, FCRL2, ADGRD1, COL4A3, CAVIN2, DOCK11, ZCCHC18, TNFRSF8, CR1, CD1C, RNF186, C14orf180, ABCA8, SLIT2, CD69, IL2RG, CXCR6, CXCR3, IL11RA, SCN2B, ARHGAP23, CCR7, SLC7A10, THSD1, TAMALIN, ACADL, WNT1, KRT5, PIWIL4, WDFY4, DHH, CAV1, SV2B, BACH2, TINAGL1, BMP6, HYCC1, F10, CCDC141, CNTNAP3, GYPE, MATN2, SHANK3, VWF, CHST7, CLIC2, PLA2G2A, CCL17, KCNH8, CD38, NGFR, PAMR1, CD1B, CNR2, PCDHB15, GPR153, DTX1, HLA-DOA, PLCXD2, C3, CACHD1, C16orf54, HCST, FAM20A, VSIR, LMOD1, ANXA2R, ARHGAP30, CR2, COL6A6, IL12RB1, SOX8, PRDM8, KLHL13, RIN3, LHFPL6, FCRL3, LCN6, LIMS2, LRRC8C, FXYD1, CDH17, GSN, NFIB, ZEB2, AOX1, ACKR1, IGDCC4, ALDH1A2, ITM2C, RBP4, PDK4, NOD1, CST7, CD2, NAALAD2, BMP2, HSD11B1, SYNPO2, PDE9A, GPX3, CCDC178, RUNX1T1, CD200R1, ROBO3, HAAO, PTGER4, NECAB1, FOXO1, CPXM2, MCTP1, SELP, PRF1, KIF19, ZFP36L2, MRGPRX3, FAT4, ELN, PHYHIP, FABP4, NLRP3, EPB41L2, SPARCL1, SLAMF7, FYN, FAM124A, GRM7, ARRDC5, RUNX3, HSD17B11, DEPP1, BOC, SLC12A3, RPS6KA3, KLHL6, SMAD9, FMO2, RAB33A, CD52, LRRC4B, MMP3, ITK, EPHB6, ABCA9, ADGRA2, IL18R1, RELN, NMT2, LCK, SASH3, P2RX1, SYNE3, WNT10A, NKAPL, IL10RA, SLC8A3, KIF21B, PLA2G4A, IRAG2, PENK, TESC, TREML2, EPAS1, IFI16, TENM1, CLEC14A, CCR2, FOLR2, IL16, ITM2A, SRSF12, CD8B, FLNC, PTGS2, CD1D, SLAMF1, TNFRSF13B, CDHR1, SSTR1, CCL21, CAV2, MFNG, IL33, XCR1, FCRL6, TWIST2, CHST3, ID4, CLIC5, FCER2, ST8SIA1, IRF4, SYN2, SYT15, XPNPEP2, CCDC82, CELF2, NLRP1, TPO, POU2AF1, CD93, TOX2, ITGA7, KCNIP2, WIF1, HS3ST4, TSHZ2, YPEL4, PGM5, JAK3, TNN, ABCA6, PRDM16, GFAP, FCRLA, SH2D1A, SVEP1, RCBTB2, KCNA1, DCANP1, LRRC32, CSF2RB, AQP7, MMRN1, TMEM273, PLAC8, SLC16A7, FABP7, TMEM119, DBX2, CAPN5, PRKCB, CD3E, SFRP1, NDN, TCL1A, PRCD, NCOA7, FDCSP, ETS2, SCN4A, CLEC9A, GIMAP7, MFAP4, ANKRD53, MRAS, CLCA4, MRC1, ELMO1, NR5A2, SIRPG, GNG2, CYGB, ROBO4, SLC35G2, FUT4, FAM180B, KIF26A, DNASE1L3, AOC3, SCN3A, CEP112, CORO2B, CD36, ICAM4, FREM1, KCNE1, EDN3, ITPRIPL1, ZAP70, FLRT2, KIAA1755, TMEM132C, CD27, COL15A1, BCL11A, LEP, P2RY14, NIPSNAP3B, PDCD1LG2, FHL1, AQP1, TVP23A, PLAC9, BMPER, MET, S1PR4, PAX5, GAS7, LAMP3, ROPN1, CD79A, AGAP2, FAT2, ADAM33, SYT11, MRAP2, FNDC4, SLCO1A2, GPR174, CYP19A1, FOXC1, GABRP, KIAA1614, KLRK1, CRYBG3, TMEM88, CCDC80, ARHGAP15, SAA4, PLTP, DPF3, TMC8, SOX7, MID1, SLC2A4, PTN, SLC7A3, PLCXD3, ZCCHC24, LIX1L, KLRB1, CKMT2, FLI1, SHISA3, USP44, MS4A1, SNX20, C1R, LDB2, CYP1B1, TLE4, CD40, RASIP1, ANKRD35, CFI, GDF10, PRG4, CX3CL1, SIRPA, TRIM29, MYH11, GYPC, ADH1C, BTNL9, GIMAP1, TIGIT, TSLP, TRAT1, ALDH1L1, CLEC1A, SCPEP1, PDE3B, HPSE2, CADM3, RBMS3, MYOM1, PPP2R2B, GLI2, CXCL2, CCL23, PRKCA, RBMS1, FAM162B, POU2F2, ACAP1, CMA1, LHX6, AKR1C1, SLC17A7, GEM, GNG11, CH25H, MAML2, MAP7D3, CD3D, CLCN4, DES, MEF2C, ACSL4, AKAP19, LGALS2, PYHIN1, FMNL3, C11orf21, THSD7B, RARRES1, ADAMTS1, KLF11, ASB2, AVPR2, CNR1, PAPLN, LTB, CIDEA, GPIHBP1, DMGDH, ADCY4, CD7, HOXA5, KCNS2, PLPP3, GZMH, NAALADL1, SPIB, PODN, ZFP36, EBF3, GIMAP4, CXCL9, KCNA3, LRRN4CL, ST3GAL2, SCML4, ITIH5, HCLS1, LRCH2, ADH1B, S1PR1, ARL4A, FAM13C, AKNA, SPHKAP, SPN, PTGFR, CD244, CNKSR2, EGR1, SLC19A3, CLDN19, GPRASP1, IL18BP, CDH23, GMFG, BHMT2, F2R, PHKG1, HLF, GFI1, TNFRSF17, GGTA1, TNMD, PALM2AKAP2, TNFRSF1B, LOXL4, GPRC5B, DOK2, SLA2, PROS1, TAGAP, TSPAN8, RGS2, HTR2B, BEND4, CARD6, LCN10, SRGN, CD96, CYTL1, PCSK5, ANXA1, FAM124B, HSPB2, PSTPIP1, JAM2, CASQ2, MMRN2, PKP1, JAM3, ADD2, PTPRB, GFRA2, CD247, CPXM1, HIC1, ANGPTL1, RCSD1, IL7R, APOD, CYRIA, ITIH3, NIBAN3, MAB21L1, DACT2, INMT, CD226, IRF8, CD79B, FAM110D, ABCB1, A2M, S100B, LRRC70, ARHGAP20, RASGRP2, ADH1A, THEMIS, SOX17, RDH5, CD40LG, KCNA6, HAPLN3, PID1, TRABD2A, CCL5, CCDC8, CCL19, PDE2A, SPRY2, CD5, POU2AF3, TMEM200C, C10orf90, LRIG3, SLCO5A1, PPP1R16B, MPEG1, INPP5D, MAL, CCL13, KCTD12, F2RL2, LRRTM2, CAPN11, GATA6, ZNF80, GIMAP8, NDRG2, MAP4K1, HLA-DPB1, PPP1R1A, IGF1, AKAP12, CD8A, LIMD2, CTSW, CILP, TSPAN2, CLDN5, CD209, MEDAG, MEIS2, TTYH2, ADAMTS3, C6, SAA1, MEOX2, EMILIN3, CDH5, SCN11A, GZMA, PTGDS, DPYSL2, PLAGL1, TF, ENPP6, RASAL3, ANGPTL7, MCF2L2, FGF2, LGI4, SPNS3, FBLN5, TXK, EMCN, RGS18, PYGM, CFP, RFPL4B, RHOJ, ALDH1A1, FAS, PRSS12, ZNF366, AKR1C2, TLR9, MYCT1, ACVR1C, KRT14, KLF14, GALNT12, IL12B, ST6GALNAC3, SCN4B, JCHAIN, NCR3, HTR2A, SIT1, PDE1B, TNXB, GRAP2, HOXA6, ZNF831, PPM1F, EDNRB, SNCA, COLEC11, ARHGEF15, SLFN12L, GZMK, WIPF1, RAB3C, BCL11B, MCTP2, LSP1, RASSF9, CIITA, PDGFRA, PTGIS, ADIPOQ, ARHGAP9

Column: 13058_2016_724_MOESM4_ESM.xlsx-Top_1000_CpGs_M1_vs_M3-Gene_Symbol
Genes (437): CRH, CACNG8, TOX2, VSX1, CNTNAP5, BCAT1, SP8, KCNA3, DNER, GDA, GRIN2A, CIDEA, PITX2, TBXT, MGARP, RELN, DMRTA2, SPHKAP, STMN2, ARHGAP6, SIX6, PRDM13, TTBK1, TMEM145, DYNLT5, LHX8, MYOD1, NEFL, GFRA2, THBS4, VIPR2, CD38, PAX5, MOS, NPHS2, RBFOX3, GRIK2, NPTX2, PHYHIPL, SNX32, RSPO2, SCTR, DRD5, NLGN4X, SKOR1, CBLN4, LAMP5, PRKCB, RYR2, GRM1, VSTM2B, BARHL2, NR2E1, SLC24A4, DPP6, AHRR, CARD11, RFX4, TCL1A, LHX1, GALR1, SFRP1, NRN1, PCSK2, GPR149, CELF4, PAX6, RYR1, ZNF536, OTX1, HS3ST4, FLT4, PPP1R14A, CADPS, NKX2-2, ELANE, PCDHB15, SSTR4, CACNA1A, RALYL, OTP, NR5A2, HTR1A, ALKAL1, TOX, PRDM16, EDN3, CDO1, MEIS2, CHRM2, UTF1, BDNF, TCHH, TLX1, ZFP42, GBX2, GDF10, NKX6-2, KCNIP4, FGF14, PLD5, LEPR, RBFOX1, NODAL, CACNA1E, NPBWR1, FOXA2, PRDM14, RSPO4, GLB1L3, KCNA5, ERICH5, FOXC2, CCDC178, KCNA7, IGF2BP3, ZIC4, SALL3, HBM, NXPH1, RGS20, C1orf94, SLC6A2, GRIN1, MAGI2, TEKTL1, BMP2, NEUROG3, TCF21, ALK, NEFM, QRFPR, GCM2, MYO3A, SCRT2, LHX9, CHGA, ALX1, IHH, ERN2, FSCN1, ZNF578, CNRIP1, NTSR1, CPXM1, NPY, FGF8, ARHGEF4, RNF220, ZSCAN18, SNCA, SLC18A2, EBF2, GSX2, TAFA2, DBX1, LHX4, PHOX2A, DLX5, OPCML, CELF2, NID2, KCNK9, BNC1, SLC6A1, HOXD10, PAX3, NWD2, NOL4, SNTG1, PRDM6, FLI1, TBX18, NKX2-4, RIC3, FEZF1, IGLON5, ADAMTS20, KCNA4, CAV2, STAC2, TLX2, TRIM71, CD8A, HBA1, SLC22A3, FOXC1, SLC32A1, DES, C1QL2, OLIG1, VWC2, EMILIN2, TLX3, ASIC2, SALL1, TRIM67, APCDD1L, CCND2, DLEU7, BOLL, DSC3, JPH3, EPHA10, CXCL2, CHODL, TCF15, ST8SIA2, CLVS2, SLC22A16, BARX1, EVX1, C14orf39, ALX4, HBQ1, DOCK2, VENTX, RFLNA, CHST2, FOXB1, FLRT2, PENK, SYN2, GFRA4, SCRT1, MSC, CNTNAP2, AKR1B1, POU4F1, GAS7, ZIC1, GREM1, FOXE3, TCERG1L, ACTA1, TBX21, PROX1, DNM3, LMX1A, CFAP161, ONECUT1, ZFR2, DGKI, HAS1, ECRG4, OTOP1, DBX2, DLK1, LYPD5, KCNG1, GHSR, NEUROD1, GRM6, LHX2, GALNT13, GPR6, FAT4, EDNRB, ETS1, GSX1, SHISA3, GDF6, HOXA9, GABRA4, NKX2-1, GABRA5, VGLL2, ACAN, UNCX, GRM7, GJD2, GYPC, ZNF560, SHOX2, APBB1IP, KCNA6, P2RY1, EGFLAM, CDH2, CA10, CDX2, IQSEC1, FBXO39, RGS7, FERD3L, CALY, FAM162B, GALNT17, TMEM196, CD1D, TMEM132D, GRP, CNGA3, SOX14, SPTBN4, CRCT1, ONECUT2, SLC35F1, PTF1A, PTPRR, ATP4A, NOTO, CRMP1, BICC1, STK33, NEUROG1, SOX7, KCNA1, OLIG2, PHOX2B, RIPPLY2, IRF4, PTPRN, PTPRN2, XKR4, GNG4, SFRP2, SCD5, KCNIP1, INA, SGK1, CDH4, OXT, SP9, ONECUT3, P3H2, CA3, SYT14, CALN1, FMN2, RYR3, NELL1, GJA3, NPAS4, OTX2, SIM1, IGF2BP1, DOK5, MAST1, COX6B2, HOXA7, TTYH1, TMEM132C, ADCYAP1, GSC2, PTGDR, BHLHE23, POU4F2, C10orf53, ECEL1, TAC1, RESP18, EBF3, RAX, CRHBP, SST, COL23A1, MAL, SLC30A10, POU3F3, NRXN1, PDE1C, POM121L2, DPYS, LAMA1, CRHR2, CSMD1, SOX21, SLC6A3, B4GALNT1, ID4, GRIN3A, LPL, UNC5D, HS3ST2, TBX5, DPP10, RASGRF2, JPH4, BEND4, C1QL1, IRX1, PCSK1, GAD2, NMNAT2, KCNK12, ISL1, NMBR, GNAL, DAW1, SP5, ZNF454, SOX17, GLT1D1, SLIT2, FUOM, ACTL6B, CRYM, EMX1, MMP9, KIF5C, CALCA, SLC2A2, USP44, ASPG, SYT6, FOXB2, SYNDIG1, SOX8, CYYR1, NETO1, GPR83, KCNK10, PHACTR3, HPSE2, HAPLN4, GABBR2, FEZF2, LHX5, NRXN2, HOXA1, KIF19, WNT2, LHX3, TNFRSF8, PRDM8, SLC7A14, ST8SIA3, RASL10B, SGCZ, PCDH8, CR1, POU3F1, FOXF2, PDE4DIP, ZNF177, NOS1
